Gene lists read by software from the paper's tables and supplementary files (Rummagene). Names were converted to human gene symbols, whatever the organism studied; row order is not kept.

Genes (6): TACSTD2, MSH6, MSH2, MLH1, CD274, PMS2
Column: 404_2025_Article_8209.nxml-Table_2-Antibody_target; 404_2025_Article_8209.nxml-Table_2-Name

Paper: PMC12705802
